Gene lists read by software from the paper's tables and supplementary files (Rummagene). Names were converted to human gene symbols, whatever the organism studied; row order is not kept.

Genes (10): CDKN2A, DLAT, DLD, FDX1, GLS, LIAS, LIPT1, MTF1, PDHA1, PDHB
Column: Table_1.docx-0-Gene
Caption: based on the manufacturer’s instructions. The sequences of the lncRNA primers are shown ( **Table S2**)  Click here for additional data file

Paper: PMC9905126
